Paper: PMC2860119
Gene lists read by software from the paper's tables and supplementary files (Rummagene). Names were converted to human gene symbols, whatever the organism studied; row order is not kept.

Column: gkq092.nxml--Unnamed_0
Caption: offset of a single piece. A summary of the oligonucleotide set is provided in **Table 1**  Oligonucleotide sequences used for the ligation-mediated assembly of a gene fragment of B. cereusF1F2F3F4F5F6F7F8F9
Genes (7): ATP5PF, F2, F3, F5, F7, F8, F9
